Source: Rummagene, which extracts columns of genes from supplementary tables. Genes are given as human symbols even where the study used another organism, and not in the table's order.

Genes (2435): A1CF AACS AANAT ABCA1 ABCB9 ABCD2 ABCD4 ABCG1 ABL2 ABR ACAN ACER2 ACIN1 ACKR1 ACKR2 ACKR4 ACOD1 ACOX1 ACSF2 ACSF3 ACTC1 ACTN2 ACTN4 ACVR1 ACVR1B ACVR1C ACVRL1 ADA2 ADAD2 ADAM22 ADAM23 ADAMTS20 ADAMTS8 ADAMTSL4 ADARB1 ADARB2 ADAT1 ADAT2 ADAT3 ADGRB1 ADGRE1 ADGRG1 ADGRV1 ADH5 ADIG ADNP ADORA2A ADRB1 ADRB3 ADRM1 AEBP1 AEN AFAP1L2 AFDN AGGF1 AGK AGPAT1 AGPAT2 AGTR2 AHCTF1 AHR AHRR AIF1L AIFM1 AIFM2 AIFM3 AIMP1 AIMP2 AIPL1 AJAP1 AKAP11 AKAP13 AKAP17A AKAP4 AKIRIN2 AKR1C2 AKR1C3 AKTIP ALCAM ALDH1A2 ALDH1A3 ALDH6A1 ALDOC ALG1 ALMS1 ALOX12 ALOX15B ALX3 ALX4 AMBN AMH AMHR2 AMIGO1 AMIGO2 AMIGO3 AMOT AMOTL1 AMTN ANGPTL1 ANGPTL3 ANGPTL4 ANK1 ANLN ANOS1 ANTXR1 ANXA11 ANXA3 ANXA9 AOC3 AP1B1 AP1G1 AP1S1 AP1S2 AP1S3 AP2A1 AP2A2 AP2S1 AP3B1 AP3B2 APBA1 APBB1 APBB2 APC APH1A APH1B API5 APIP APLP1 APOA2 APOA5 APOC1 APOC2 APOL2 AQP3 ARC AREG ARFGEF1 ARFGEF2 ARHGAP27 ARHGAP4 ARHGAP5 ARHGDIA ARHGDIB ARHGEF11 ARHGEF12 ARHGEF16 ARHGEF17 ARHGEF18 ARHGEF2 ARHGEF3 ARHGEF6 ARHGEF7 ARHGEF9 ARNT2 ARR3 ARRB2 ART4 ARVCF ASAH2 ASB1 ASGR2 ASPN ASTN1 ATL1 ATP2A1 ATP2A2 ATP2C1 ATP4B ATP5F1A ATP5F1B ATP6V1H ATR AURKB AURKC AVPR1A AVPR1B AXIN1 AZU1 B3GALNT1 B3GNT5 B4GALNT2 B4GALT1 BABAM2 BAG1 BAG5 BAG6 BAMBI BANK1 BARD1 BARHL1 BARX1 BBS2 BBS4 BBS7 BBS9 BCAM BCAN BCAP29 BCAR1 BCL2L10 BCL2L12 BCL2L14 BCL2L15 BCL6B BCL7A BCL7B BCL7C BCL9L BECN1 BEX2 BFAR BICD2 BIN1 BIN3 BIRC6 BIRC7 BIVM BLCAP BLK BLOC1S3 BLOC1S6 BMP1 BMP10 BMP15 BMP3 BMP5 BMP6 BMP8A BMP8B BMPR1A BMPR1B BMPR2 BNIP1 BNIP3L BNIPL BOC BPIFC BRAF BRCA1 BST1 BTBD9 BTG2 BTG4 BYSL C1D C1QB C1QBP C1QC C1QL1 C1QL2 C1QL3 C1QL4 C1QTNF1 C1QTNF2 C1QTNF4 C1QTNF5 C1QTNF8 C1QTNF9 C1RL C2CD2 C2CD2L C2CD4A C2CD4B C3orf38 C4B C4BPA C4BPB C6 C8A C8B CACNA1C CACNB3 CACNB4 CADM2 CADM3 CADM4 CADPS CADPS2 CALCOCO2 CALY CAMK1D CAMK1G CAMK2D CAMK2G CAP1 CAPN10 CARD10 CARD11 CARD14 CARD16 CARD6 CARD8 CARD9 CASK CASP2 CASP4 CASP5 CASP6 CASS4 CAVIN2 CAVIN3 CBFA2T3 CBLL1 CBR1 CBY1 CCAR1 CCAR2 CCBE1 CCDC85B CCL25 CCM2 CCN1 CCN4 CCNB2 CCP110 CCR6 CD101 CD151 CD163L1 CD164L2 CD200R1 CD200R1L CD207 CD276 CD2AP CD2BP2 CD300A CD300C CD300E CD300LB CD300LD CD300LF CD300LG CD53 CD5L CD79A CD84 CD93 CD96 CD99L2 CDC42SE1 CDH10 CDH11 CDH12 CDH13 CDH15 CDH16 CDH17 CDH18 CDH19 CDH2 CDH20 CDH22 CDH23 CDH24 CDH26 CDH3 CDH4 CDH6 CDH7 CDH8 CDH9 CDHR1 CDHR2 CDHR3 CDHR4 CDHR5 CDIP1 CDK11A CDK5 CDKN2D CDON CDSN CEACAM1 CEACAM16 CEACAM18 CEACAM19 CEACAM3 CEACAM4 CEACAM5 CEACAM6 CEACAM7 CECR2 CELSR1 CELSR2 CELSR3 CENPS CENPV CER1 CERCAM CERK CERKL CES1 CETN2 CFD CFDP1 CFHR5 CFI CFL1 CFP CGB3 CGREF1 CHAC1 CHD8 CHL1 CHPT1 CHRD CHRM1 CHRNA4 CHRNA7 CHRNB2 CHST10 CHST4 CIAPIN1 CIB1 CIB2 CIB3 CIB4 CIDEA CIDEB CIDEC CILK1 CISH CITED1 CITED2 CKAP2 CKLF CLCA2 CLCF1 CLCN5 CLDN1 CLDN10 CLDN12 CLDN14 CLDN15 CLDN16 CLDN17 CLDN18 CLDN19 CLDN20 CLDN22 CLDN3 CLDN4 CLDN5 CLDN6 CLDN7 CLDN8 CLEC10A CLEC4A CLEC4F CLEC7A CLINT1 CLK1 CLN3 CLN8 CLNK CLPTM1 CLPTM1L CLSTN1 CLSTN2 CLSTN3 CMAS CMTM1 CMTM2 CMTM5 CMTM7 CNMD CNOT9 CNR2 CNTFR CNTN1 CNTN3 CNTN4 CNTN5 CNTN6 CNTNAP2 CNTNAP4 CNTNAP5 CNTROB COL11A1 COL11A2 COL12A1 COL13A1 COL14A1 COL15A1 COL16A1 COL19A1 COL1A1 COL1A2 COL20A1 COL21A1 COL24A1 COL27A1 COL28A1 COL2A1 COL3A1 COL4A6 COL5A1 COL5A3 COL6A1 COL6A2 COL6A3 COL6A6 COL7A1 COL8A1 COL8A2 COL9A1 COLEC12 COLGALT1 COLGALT2 COMMD7 COMT COPG1 COPS9 CORO1C CPA3 CPLX2 CPLX3 CPLX4 CPS1 CPXM1 CPXM2 CRIP3 CRLF1 CRLF2 CRLF3 CRNN CRTAM CRYAA CSF2RA CSF2RB CSF3R CSKMT CSNK2B CSRNP1 CSRNP2 CSRNP3 CSTB CSTL1 CTBP1 CTBP2 CTF1 CTNNA1 CTNNA2 CTNNA3 CTNNAL1 CTNNBL1 CTNND1 CTNND2 CTSA CTSC CTSE CTSF CTSH CTSL CTSZ CUBN CUL2 CUL3 CUL4A CUTA CUZD1 CXADR CXCL16 CXCL17 CXCL2 CXCL3 CYBB CYCS CYFIP2 CYP1A1 CYP26A1 CYP26C1 CYP4F8 CYSLTR1 CYTH1 CYTH2 CYTH3 CYTIP CYTL1 DAB1 DAND5 DAP DAPK2 DAPK3 DAPL1 DBH DBNL DCAF1 DCBLD1 DCBLD2 DCC DCDC2 DCHS1 DCHS2 DDAH2 DDIAS DDIT3 DDIT4 DDR1 DDR2 DDX19B DDX20 DDX41 DEDD DEDD2 DEFA4 DEFB103A DEFB103B DEFB108B DEFB112 DEFB113 DEFB114 DEFB115 DEFB118 DEFB125 DEFB126 DEFB127 DEFB130B DEFB131A DEFB132 DEFB136 DEFB4A DENND1A DEPTOR DERL1 DFFA DFFB DGCR6 DGCR6L DGCR8 DGKA DGKB DGKD DGKE DGKG DGKH DGKI DGKZ DHCR24 DHRS2 DIAPH2 DIDO1 DLC1 DLG1 DLG5 DLL1 DLX1 DMBT1 DMP1 DNAJA3 DNAJB6 DNAJC5 DNASE1L3 DNASE2 DNER DNM1 DNM1L DNM2 DNM3 DOC2A DOCK1 DOCK10 DOCK2 DOCK3 DOCK4 DOCK5 DOCK6 DOCK7 DOCK8 DOCK9 DPF1 DPF2 DPT DRAM1 DRD1 DRD2 DRD3 DRD4 DRD5 DSCAM DSCAML1 DSG2 DSP DUOX1 DUOX2 DUSP1 DUSP22 DUSP3 DUSP6 DYRK2 E2F2 EAF2 EBAG9 EBF3 EBI3 ECE1 ECM2 ECPAS ECT2 EDA EDA2R EDAR EDN3 EEF1A2 EEF1AKMT2 EEF1E1 EFNB1 EFNB2 EFS EGFL6 EGLN3 EHD1 EHD2 EHD4 EI24 EIF5A ELF1 ELF4 ELMO1 ELMO2 ELMO3 ELMOD1 ELMOD2 ELMOD3 EMC4 EMILIN1 EMILIN2 ENTPD2 EOMES EPCAM EPHA2 EPHA3 EPHA7 EPN1 EPN2 EPOR EPS15L1 ERAP1 ERAP2 ERBB3 ERBB4 ERBIN ERC1 ERCC2 ERCC3 ERCC4 ERCC5 ERCC6 ERCC6L ERCC8 EREG ERMAP ERN2 ERO1A ESAM ESPL1 ESS2 EVA1A EXO1 EXOC1 EXOC2 EXOC3 EXOC3L1 EXOC4 EXOC5 EXOC6 EXOC6B EXOC7 EXOC8 EXTL1 EYA1 EYA2 F8 FABP4 FAF1 FAF2 FAIM FAIM2 FAM234A FAM3B FAM3C FAM3D FANCA FANCB FANCC FANCE FANCF FANCI FANCL FANCM FASTK FASTKD1 FASTKD2 FASTKD3 FASTKD4 FASTKD5 FAT1 FAT2 FAT3 FAT4 FBF1 FBLIM1 FBLN7 FCER1G FCF1 FCGRT FCHO1 FCHO2 FCHSD1 FCHSD2 FCMR FCN1 FCN2 FCN3 FCRL1 FCRL2 FCRL6 FCRLA FCRLB FEM1B FER FERMT1 FERMT2 FERMT3 FEZ2 FEZF2 FGB FGD1 FGD2 FGD3 FGD4 FGF10 FGF19 FGF4 FGG FKBP10 FKBP14 FKBP15 FKBP2 FKBP3 FKBP4 FKBP6 FKBP7 FKBP8 FKBP9 FKBPL FLI1 FLNA FLOT2 FLRT1 FLRT2 FLRT3 FLVCR1 FLVCR2 FMOD FNBP1 FNBP1L FNDC3A FNDC3B FNTA FOLR1 FOSL1 FOXC2 FOXH1 FOXL2 FPR3 FRAT2 FREM1 FREM2 FREM3 FSCN2 FSCN3 FUT1 FUT3 FUT4 FUT8 FXR1 FXYD5 FYB1 FYRD1 G2E3 GAB2 GADD45B GAGE1 GAL GALNT16 GALNT2 GAP43 GAPT GAPVD1 GAS1 GAS2 GATA2 GATA6 GBP2 GBX2 GCGR GCH1 GCLC GCLM GCM2 GCNT2 GDF15 GDF3 GDF5 GDF6 GDF7 GDF9 GFRAL GFUS GHSR GIMAP1 GIMAP5 GIPC1 GJB6 GLI3 GLMN GLO1 GLRX2 GLRX3 GLYATL1 GMDS GML GNA12 GNA13 GNAI2 GNAO1 GNE GNL1 GP5 GPNMB GPR183 GPR65 GPX1 GRAMD4 GREM1 GREM2 GRID2 GRIK2 GSDMA GSPT1 GTPBP4 GULP1 GYPC GYPE GZMH HABP2 HAPLN1 HAPLN2 HAPLN3 HAPLN4 HASPIN HAVCR2 HAX1 HCAR2 HCFC1 HCFC2 HCRT HDAC3 HDAC4 HDAC5 HDAC6 HDAC7 HDAC9 HELLS HEPACAM HERPUD1 HES1 HINT1 HINT2 HIP1 HIP1R HIPK2 HIPK3 HIVEP1 HIVEP2 HIVEP3 HLA-A HLA-DOA HLA-DPA1 HLA-DPB1 HLA-F HM13 HOOK2 HOXA13 HOXA3 HPGD HPS4 HPX HRH3 HRH4 HSH2D HSPA9 HSPG2 HTATIP2 HTATSF1 HTR6 HTRA1 HTRA2 HTT IBTK ICA1L ICAM4 ICAM5 ID1 ID3 IDE IER3 IFI16 IFI27 IFI27L1 IFI27L2 IFI30 IFI35 IFI44 IFI44L IFI6 IFIT1 IFIT1B IFIT2 IFIT3 IFIT5 IFITM1 IFITM2 IFITM3 IFITM5 IFNA10 IFNA13 IFNA14 IFNA16 IFNA17 IFNA4 IFNA5 IFNA6 IFNA7 IFNA8 IFNAR1 IFNE IFNK IFNL1 IFNL2 IFNLR1 IFNW1 IFRD1 IFRD2 IFT122 IFT140 IFT172 IFT27 IFT46 IFT52 IFT54 IFT57 IFT74 IFT80 IFT81 IFT88 IGBP1 IGDCC3 IGF2BP1 IGF2BP2 IGF2BP3 IGFBP7 IGFN1 IGLL1 IGSF1 IGSF10 IGSF11 IGSF22 IGSF3 IGSF5 IGSF6 IGSF8 IGSF9 IGSF9B IHH IK IKBIP IL13RA1 IL13RA2 IL17B IL17C IL17F IL17RB IL17RC IL17RD IL17RE IL17REL IL18BP IL18R1 IL18RAP IL19 IL1R2 IL1RAP IL1RAPL1 IL1RAPL2 IL20 IL20RA IL20RB IL21R IL22RA1 IL22RA2 IL26 IL27 IL27RA IL31 IL31RA IL32 IL33 IL34 IL36A IL36G IL36R IL36RN IL38 IL3RA IL4I1 ILDR1 ILDR2 ILF2 ILF3 ILK ILKAP IMPDH2 INCENP ING2 ING3 INHA INHBB INHBC INPP5D INPPL1 IP6K2 IRAK1 IRAK2 IRF2BP1 IRF2BP2 IRF3 IRF6 IRF7 IRF8 IRF9 IRGC IRGQ IRS2 ISG20 ISG20L2 ISLR ISLR2 ITCH ITFG2 ITGA10 ITGA11 ITGA7 ITGA8 ITGA9 ITGAD ITGB1BP1 ITGB1BP2 ITGB3BP ITGB5 ITGB6 ITGB8 ITGBL1 ITIH1 ITIH4 ITK ITPKB ITPR1 ITPR2 ITPR3 ITSN1 ITSN2 IZUMO1 JADE1 JAKMIP1 JAKMIP2 JAKMIP3 JAM2 JARID2 JMJD6 JMY JUP KALRN KAT5 KAT6A KAT6B KAT8 KCNH8 KCNIP3 KCNJ8 KCNMA1 KEL KIF13B KIFAP3 KIR2DL1 KIR2DL4 KIR2DS4 KIRREL2 KIT KLF1 KLF10 KLF11 KLF6 KLRC3 KLRC4 KLRF1 KLRG1 KLRK1 KMT2A KMT2C KMT2D KMT2E KRT1 KRT18 KRT20 KYNU L1CAM LAIR2 LAMA1 LAMA2 LAMA3 LAMA4 LAMB1 LAMB2 LAMB3 LAMB4 LAMC2 LAMC3 LAMP2 LAMTOR5 LARGE2 LAT2 LATS2 LAX1 LBP LCP2 LDLR LDLRAP1 LEAP2 LECT2 LEFTY2 LEMD3 LENG1 LENG8 LEPR LEPROTL1 LGALS12 LGALS4 LGALS7B LGI3 LIAS LIFR LILRA1 LILRA5 LILRA6 LILRB3 LILRB4 LILRB5 LIMS2 LIN7B LIN7C LIPA LLGL1 LLGL2 LMBR1L LMLN LMO7 LMTK1 LNP1 LOXL2 LPCAT2 LPP LPXN LRFN3 LRG1 LRIG1 LRIG2 LRIG3 LRIT1 LRIT2 LRIT3 LRP10 LRP12 LRP3 LRP4 LRP6 LRP8 LRR1 LRRC17 LRRK2 LRRN2 LRRN3 LRSAM1 LSAMP LSM14B LST1 LTA LTBP3 LTBP4 LTBR LTK LUC7L3 LY6E LY6G5C LY6G6F LY6H LY6K LY75 LY86 LY9 LYAR LYVE1 M6PR MADD MAEA MAEL MAGED1 MAGEH1 MAGI3 MAL MALL MAMDC2 MAMDC4 MAP1S MAP3K1 MAP3K10 MAP3K11 MAP3K12 MAP3K20 MAP3K3 MAP3K7 MAP4K1 MAP4K2 MAP4K3 MAP4K4 MAP4K5 MAPDA MAPK13 MAPK7 MAPK8IP1 MAPK8IP2 MAPK9 MARCHF2 MARCHF3 MARCO MARK1 MARK2 MARK3 MARK4 MAS1 MASP1 MASP2 MAST1 MAST2 MAVS MB MBD4 MCF2 MCF2L MDC1 MDM4 MECOM MED1 MEF2A MEF2C MEGF10 MEN1 MERTK METTL1 METTL13 METTL14 MFGE8 MGST1 MIA3 MIB1 MICALL2 MICU1 MINDY3 MINDY4 MINK1 MITF MKKS MKNK1 MKNK2 MLF1 MLF2 MLXIPL MMD2 MMRN1 MNAT1 MNDA MNT MOAP1 MOV10 MOV10L1 MPEG1 MPL MPP1 MPZL2 MPZL3 MR1 MRAP MRAP2 MRC2 MRGPRX1 MRM3 MRPL41 MRPS30 MRTFA MSH6 MSLN MSR1 MST1 MSTN MSX1 MSX2 MTCH1 MTFP1 MTSS1 MUC5B MUL1 MYADM MYADML2 MYBPC1 MYBPC3 MYBPH MYH10 MYH9 MYL1 MYL11 MYLK2 MYO18A MYO1E MYO6 MZF1 NACC1 NAE1 NAIF1 NANS NCAM2 NCAN NCF1 NCK1 NCK2 NCKAP1 NCOA6 NCS1 NCSTN NDN NDRG1 NDUFS1 NDUFS3 NECAP1 NECAP2 NECTIN1 NECTIN2 NECTIN3 NECTIN4 NEDD4L NEDD9 NEGR1 NEIL2 NEIL3 NEK11 NEK6 NELFCD NELL1 NELL2 NEO1 NET1 NF1 NF2 NFAM1 NFASC NFATC2 NFATC2IP NFATC3 NFATC4 NFE2 NFE2L1 NFE2L3 NFIL3 NFKBIB NFKBID NFKBIZ NFX1 NGEF NID2 NINJ2 NISCH NKD2 NKTR NKX2-1 NKX2-3 NKX2-5 NKX2-6 NKX3-2 NLGN1 NLGN2 NLGN3 NLGN4X NLGN4Y NLK NLRC3 NLRP1 NLRP12 NLRP2 NME3 NME5 NME6 NMRK2 NOC3L NODAL NOG NOSTRIN NOX1 NOXA1 NOXO1 NPC1 NPHP1 NPHP4 NPHS1 NPM1 NPNT NPTN NPY5R NR1H3 NR1H4 NR4A1 NR4A2 NRAP NRCAM NRG3 NRP1 NRP2 NRTN NRXN1 NRXN2 NRXN3 NT5E NTM NTMT1 NTN1 NTSR1 NUAK2 NUDT2 NUMBL NUP62 NUP85 NUPR1 NUSAP1 OBSCN OLFM4 OLR1 OMD ONECUT1 ONECUT2 OPA1 OPCML OPHN1 OR1D2 ORM1 OSCAR OSMR OVOL2 OXSR1 OXTR P2RX1 P2RX4 P2RY12 PAAF1 PACS2 PACSIN1 PACSIN2 PACSIN3 PAFAH1B1 PAFAH1B3 PAFAH2 PAG1 PAK5 PANX1 PARD3 PARVA PARVB PARVG PATL1 PATZ1 PAWR PAX1 PAX3 PBX2 PBX4 PBXIP1 PCDH10 PCDH11X PCDH12 PCDH15 PCDH17 PCDH18 PCDH19 PCDH7 PCDH8 PCDH9 PCDHA6 PCDHB1 PCDHB10 PCDHB11 PCDHB12 PCDHB13 PCDHB14 PCDHB15 PCDHB2 PCDHB3 PCDHB4 PCDHB5 PCDHB6 PCDHB7 PCDHB8 PCDHGA2 PCLO PCSK5 PCSK9 PDCD10 PDCD11 PDCD2L PDCD4 PDCD5 PDCD6IP PDCD7 PDCL3 PDE1B PDE3A PDE3B PDGFC PDGFD PDGFRA PDGFRL PDIA3 PDLIM5 PDLIM7 PDPN PDZD2 PEA15 PEAR1 PECR PEG3 PERP PEX11A PF4V1 PFKFB1 PFKP PGAM1 PGAP2 PGAP6 PGGHG PGM5 PGP PHLDA1 PHLDA2 PHLPP1 PI4K2A PI4KB PICK1 PIDD1 PIGT PIK3CA PIK3CB PIK3CG PIK3R2 PIKFYVE PIM2 PIN1 PINK1 PITX1 PIWIL2 PIWIL3 PIWIL4 PKD1L1 PKHD1 PKM PKN1 PKN2 PKN3 PKNOX1 PKP1 PKP2 PKP4 PLA2G1B PLA2R1 PLAGL1 PLAGL2 PLCD4 PLCE1 PLD1 PLD2 PLEK PLEKHA1 PLEKHF1 PLEKHG2 PLEKHG5 PLK4 PLP2 PLPP1 PLXNA3 PLXNC1 PMF1 PMS2 PNN POC1A POC1B POC5 PODXL PODXL2 POLL POLR3A POLR3B POLR3C POLR3D POLR3F POLR3G POMP POU3F3 POU4F1 PPARA PPARD PPARGC1A PPFIBP1 PPIC PPID PPIE PPIF PPIG PPIH PPIL2 PPIL4 PPIL6 PPM1F PPP1R13B PPP1R13L PPP1R15A PPP1R17 PPP2CA PPP2CB PPP2R1A PPP2R2B PPT1 PRAM1 PRC1 PRDX3 PRDX5 PREX1 PRG3 PRKAA1 PRKAA2 PRKAB1 PRKAB2 PRKACA PRKACB PRKACG PRKAG2 PRKAG3 PRKAR2A PRKAR2B PRKCD PRKCG PRKCI PRKD2 PRLR PRNP PRODH PROK2 PROP1 PROS1 PROX1 PRPH2 PRRC2C PRSS16 PRUNE2 PSEN1 PSEN2 PSMA1 PSMA3 PSMA4 PSMA6 PSMA7 PSMA8 PSMB1 PSMB10 PSMB11 PSMB2 PSMB4 PSMB5 PSMB6 PSMB7 PSMC1 PSMC2 PSMC3 PSMC4 PSMC5 PSMD1 PSMD11 PSMD12 PSMD13 PSMD14 PSMD2 PSMD3 PSMD4 PSMD5 PSMD6 PSMD7 PSMD8 PSME1 PSME2 PSME3 PSME4 PSMF1 PSMG1 PSMG2 PSMG3 PSMG4 PSTPIP1 PTCD2 PTGES2 PTGFR PTGFRN PTGIR PTGIS PTGR1 PTGR2 PTK7 PTPN13 PTPRF PTPRH PTPRK PTPRM PTPRS PTPRT PTPRU PUF60 PVRIG PXDN PYCARD PYCR2 PYDC1 QTGAL RAB11A RAB11FIP3 RAB11FIP4 RAB13 RAB26 RAB34 RAB3B RAB3C RAB3D RAB4A RAB5A RAB5B RAB5C RAB7A RAB8A RABEP1 RABEP2 RABEPK RABGEF1 RAC2 RACGAP1 RAD21 RAD23B RAD9A RADIL RAET1E RAET1G RAET1L RALA RALBP1 RAMP2 RAMP3 RAPGEF3 RAPGEF4 RARG RASA1 RASGRF1 RASGRF2 RASGRP4 RB1CC1 RBCK1 RBM15 RBM25 RBM5 RBPJL REG3A REG3G RELB RELN RELT RFFL RFX1 RFX2 RFX3 RFX4 RFX6 RGMB RGS2 RHCE RHOT1 RHOT2 RIGI RIMS1 RIMS2 RIMS3 RIMS4 RIN1 RIN2 RIN3 RIPK1 RIPK3 RMDN3 RND1 RNF128 RNF130 RNF144B RNF216 RNF34 ROBO1 ROBO2 ROBO3 ROCK1 ROCK2 ROM1 ROPN1B RORA RPH3AL RPL11 RPS27L RPS3 RPS6KA1 RPS6KA2 RPS6KA3 RPS6KA4 RPS6KA5 RPS6KA6 RPSA RRAD RRAGA RRAGC RRM2B RS1 RSPH1 RSPH10B RSPH10B2 RSPH3 RSPH4A RSPH6A RSPH9 RTCB RTKN RTN3 RUFY1 RUNX3 RXRA RYBP RYR2 S100A13 S100A14 S1PR1 S1PR3 SAAL1 SACS SAP30BP SART3 SATL1 SBNO2 SCAMP1 SCAMP5 SCARA5 SCARB1 SCARB2 SCARF1 SCARF2 SCD5 SCFD1 SCFD2 SCIN SCN2A SCRIB SCRN1 SDC3 SDCBP SDF2 SDF2L1 SDF4 SDK1 SDK2 SECTM1 SELENOS SEM1 SEMA3A SEMA3D SEMA3E SEMA3F SEMA3G SEMA4A SEMA4B SEMA4C SEMA4D SEMA4F SEMA4G SEMA5A SEMA6A SEMA7A SEPTIN4 SEPTIN6 SERINC3 SERPINA3 SERPIND1 SERPINF2 SERPINI1 SERPINI2 SGK1 SGK2 SGK3 SGMS1 SGPL1 SGPP1 SH3BP4 SH3GL1 SH3GL2 SH3GL3 SH3GLB1 SH3KBP1 SH3PXD2B SHB SHF SHH SHISA5 SIAH1 SIAH2 SIGIRR SIGLEC10 SIGLEC11 SIGLEC6 SIGLEC7 SIGLEC8 SIGLEC9 SIK1 SIK2 SIPA1 SIRPA SIRPG SIRT1 SIT1 SIVA1 SIX4 SKAP1 SKAP2 SKI SLA2 SLAMF7 SLC10A2 SLC13A2 SLC13A3 SLC15A2 SLC17A9 SLC1A1 SLC1A6 SLC20A1 SLC2A11 SLC4A1 SLC5A11 SLC5A2 SLC5A4 SLC5A9 SLC71A2 SLC75A1 SLC9A3 SLCO2A1 SLFN11 SLFN12 SLFN12L SLFN5 SLFNL1 SLIT1 SLIT2 SLIT3 SLK SLTM SLURP1 SMAD1 SMAD3 SMAD4 SMAD6 SMAD7 SMAD9 SMARCD2 SMO SMOC1 SMOC2 SMPD2 SMURF1 SMURF2 SNAP25 SNAP29 SNAPIN SNCB SNRK SNX1 SNX17 SNX2 SNX3 SNX6 SOAT1 SOCS4 SOCS5 SOCS6 SON SORBS3 SORL1 SORT1 SOS2 SOX18 SOX4 SOX7 SOX9 SP100 SP110 SPACA3 SPACA4 SPAM1 SPARC SPARCL1 SPAST SPATA3 SPATA4 SPG21 SPHK1 SPHK2 SPIN2B SPOCK1 SPON2 SPPL3 SRA1 SRF SRFBP1 SRGN SRPK2 SRPX SSPN SSX2IP STAB2 STAMBP STAR STAT2 STEAP2 STEAP3 STEAP4 STING1 STK17A STK26 STK3 STK38L STK4 STON1-GTF2A1L STON2 STRADB STX1A STX1B STX2 STX4 STXBP1 STXBP2 STXBP3 STXBP5 STXBP5L SUSD5 SVEP1 SYCN SYCP2 SYMPK SYNJ1 SYTL1 SYTL2 SYTL4 SYVN1 TAB1 TAF8 TAF9B TAFA1 TAFA2 TAFA3 TAFA5 TAGAP TAOK2 TAPBP TAPBPL TARBP1 TAX1BP1 TAX1BP3 TBX3 TBX5 TBXAS1 TCF7L1 TCF7L2 TCIRG1 TCTN3 TEC TESC TEX11 TEX261 TFPT TGFB1I1 TGFBI TGFBR3 TGFBRAP1 THAP1 THAP12 THAP2 THAP3 THBS2 THBS3 THBS4 THEMIS THEMIS2 THOC1 THOC5 THOP1 THRA THYN1 TIAL1 TIAM1 TICAM1 TIGIT TIMD4 TIMM50 TIMP4 TINAG TIPARP TIPE2 TIPE3 TKTL1 TLCD2 TLE5 TLN2 TLR10 TLR6 TLX2 TM2D1 TMBIM6 TMEM102 TMEM161A TMEM8B TMIGD1 TMX1 TNC TNFAIP2 TNFAIP8 TNFRSF10C TNFRSF12A TNFRSF19 TNFRSF21 TNFSF15 TNIK TNIP1 TNIP2 TNIP3 TNN TNNI2 TNNT3 TNR TNS4 TNXB TOLLIP TOM1 TONSL TOP2B TOPORS TOX TP53AIP1 TP53BP2 TP53I3 TP53INP1 TP53RK TP63 TPBG TPD52L1 TRADD TRAF3IP2 TRAF4 TRAF7 TRAIP TRAP1 TRAT1 TREM1 TREM2 TREML1 TREML2 TREML4 TRIB1 TRIB3 TRIM32 TRIM33 TRIM35 TRIM39 TRIM69 TRIM72 TRIO TRIP10 TRIP12 TRIP6 TRO TROAP TRPM7 TRPV6 TSC2 TSPEAR TTC8 TTYH1 TUB TUBB4B TULP1 TWIST1 TXK TXLNA TXNDC17 TXNDC5 TYMP TYROBP UACA UBASH3A UBB UBE2Z UBE3A UBE3C UBE4B UBL7 UBP1 UBQLN1 UBR1 UBXN1 UCP1 ULBP1 ULBP2 ULBP3 UNC13A UNC13B UNC13C UNC13D UNC5A UNC5B UNC5C UNC5D USP14 USP17L5 USP20 USP33 USP9X USP9Y UTP11 VAMP3 VAMP7 VAV2 VAV3 VCAN VEGFC VEGFD VEZF1 VHL VLDLR VNN1 VPREB1 VPREB3 VPS33A VPS33B VPS45 VPS4A VSIG10 VSIG10L VSIG2 VSIG4 VTCN1 VTN WASF2 WFIKKN2 WNK2 WNK3 WNK4 WRN WSCD2 WT1 WWP1 WWP2 WWTR1 XAF1 XCR1 XG XIAP XIRP1 XK XKR3 XKR4 XKR6 XKR8 XKR9 XKRX XPA XPC XRCC2 YARS1 YKT6 YWHAE YWHAG YWHAZ ZBP1 ZBTB16 ZBTB32 ZC3H12A ZC3H15 ZC3H8 ZC3HC1 ZDHHC16 ZEB1 ZEB2 ZFAND5 ZFP36 ZFP91 ZFYVE16 ZNF148 ZNF219 ZNF287 ZNF3 ZNF443 ZNF675 ZWILCH ZYX
Column: 1471-2148-12-10-S1.XLS-Sheet1-Unnamed_20

Paper: PMC3347981 (part 2 of 3)
